Paper: PMC12042300
Source: Rummagene, which extracts columns of genes from supplementary tables. Genes are given as human symbols even where the study used another organism, and not in the table's order.

Column: 13000_2025_1655_MOESM1_ESM.docx-0-GEN
Genes (16): TET2 WT1 EZH2 CSF3R KRAS DNMT3A ASXL1 FLT3 ZBTB7A RUNX1 U2AF1 GATA2 CEBPA NRAS PTPN11 KIT
